Source: Rummagene, which extracts columns of genes from supplementary tables. Genes are given as human symbols even where the study used another organism, and not in the table's order.

Genes (5): GIT1, PLEKHG1, PLXND1, RUNX3, SRCAP
Column: ijgm-15-837.nxml--Gene_Name; ijgm-15-837.nxml--Gene_Id
Caption: data. A total of 356 SNVs were found to be associated with 313 DEGs (**Table 3**)  eQTL Analysis for the Examination of DEGsENSG00000171608ENSG00000096433ENSG00000067606ENSG00000169032ENSG00000160255ENSG00000088888ENSG00000101405ENSG00000101224ENSG00000104814ENSG00000132382ENSG00000105204ENSG00000202569

Genes (11): CDC25B, DYRK1B, ITGB2, ITPR3, MAP2K1, MAP4K1, MAVS, MYBBP1A, OXT, PIK3CD, PRKCZ
Column: ijgm-15-837.nxml--GeneSymbol; ijgm-15-837.nxml--GeneID

Paper: PMC8807868
